Paper: PMC7137348
Source: Rummagene, which extracts columns of genes from supplementary tables. Genes are given as human symbols even where the study used another organism, and not in the table's order.

Column: 12967_2020_2318_MOESM1_ESM.xlsx-Top10SUDHL5-T_Gene_names
Caption: (Ctrl.) for 24 h and peptides quantified by Orbitrap QExactive mass spectrometry (MS). MaxQuant [**1**]  Additional file 1: Table S1. SILAC quantification data
Genes (20): H1-10, ACO1, PDCD4, MGST3, LARP4, RRM2, MPV17L2, RRM1, PIK3CB, TYMS, LIMD2, VCL, PNKD, SYF2, CKS2, HSDL2, RSL24D1, DUT, ZNF593, UBE2C

Column: 12967_2020_2318_MOESM1_ESM.xlsx-Top10JURKAT-T_Gene_names
Caption: (Ctrl.) for 24 h and peptides quantified by Orbitrap QExactive mass spectrometry (MS). MaxQuant [**1**]  Additional file 1: Table S1. SILAC quantification data
Genes (19): TUBB2A, ZFAND5, NAF1, FERMT2, APOC3, CD3E, CCDC86, TUBB3, RETSAT, TTC4, CD247, TIMM13, CD3D, TIMM8B, APOB, BAG3, RWDD2B, MT-CO1, H1-10

Column: 12967_2020_2318_MOESM6_ESM.docx-0-Gene
Caption: < 0.05. Proteotypic peptides employed in the PRM analyses are given in Additional file **6**  Additional file 6: Table S2. Proteotypic PRM peptides
Genes (27): SMUG1, TDG, MSH2, RPA2, TYMS, TOP1, DUT, FEN1, APEX1, FPGS, RPA1, RPA3, DHFR, APOBEC3G, ATM, LIG4, XRCC5, XRCC6, PRKDC, ATR, PCNA, APC, GART, PRKAA2, UNG, RNASEH2A, ATIC

Column: 12967_2020_Article_2318.nxml--Gene_symbol
Caption: Table **2**  20 most differentially expressed proteins in Jurkat and SUDHL5 after SAHA treatmentJurkat upRWDD2BAPOBAPOC3RETSATFERMT2TUBB2AMT-CO1TUBB3BAG3H1FXJurkat downUNGTTC4TIMM8BNAF1ZFAND5CD3ECD247TIMM13CCDC86CD3DSUDHL5 upPIK3CBPDCD4MGST3VCLHSDL2PNKDZNF593ACO1ITPR1SUDHL5 downTYMSUBE2CRRM1RRM2SYF2CKS2LARP4LIMD2MPV17L2RSL24D1
Genes (39): BAG3, VCL, TUBB2A, UNG, CD3D, TIMM13, H1-10, MGST3, RETSAT, CD247, SYF2, RSL24D1, NAF1, PDCD4, MT-CO1, CKS2, HSDL2, CCDC86, RRM1, LIMD2, FERMT2, ITPR1, ZFAND5, APOB, TIMM8B, TTC4, TYMS, RWDD2B, RRM2, ACO1, UBE2C, ZNF593, MPV17L2, PIK3CB, APOC3, TUBB3, LARP4, PNKD, CD3E
